Source: Rummagene, which extracts columns of genes from supplementary tables. Genes are given as human symbols even where the study used another organism, and not in the table's order.

Genes (6): KCNA3, NDUFA12, ORMDL3, PARP14, RPL28, TRIM4
Column: 41698_2025_Article_1236.nxml-Table_1-Gene

Genes (5): KCNA3, NDUFA12, ORMDL3, PARP14, RPL28
Column: 41698_2025_Article_1236.nxml-Table_2-Gene

Genes (8): ANXA6, ARHGEF19, ARL6IP4, CAMKK2, CTSS, DCTN5, DRAM2, RPL28
Column: 41698_2025_1236_MOESM1_ESM.pdf-699-probeID

Genes (16): ANXA6, ARHGEF19, CTSS, DCTN5, EXOC3, FADS1, KCNA3, METTL27, MPHOSPH9, NCF2, NDUFA12, ORMDL3, RPL28, SDC4, STIMATE, TMEM87B
Column: 41698_2025_1236_MOESM1_ESM.pdf-700-ENSG00000166847

Genes (8): CTSS, ELMO1, FADS1, LOC124902694, MPHOSPH9, NDUFA12, ORMDL3, STIMATE
Column: 41698_2025_1236_MOESM1_ESM.pdf-701-ENSG00000255320

Genes (15): ARPC5, CENPW, DARS1, FADS1, FADS2, ITPA, LOC124902694, NCF2, NDUFA12, PARP14, SLC25A26, STIMATE, TMEM258, TRIM4, ZFAND2A
Column: 41698_2025_1236_MOESM1_ESM.pdf-702-ENSG00000184752

Genes (14): CAPN12, CDC42, FADS1, FHL3, ITPA, LOC124902694, PREX1, PRMT2, RIBC2, SLC25A26, SMC1B, SPATC1L, STMN3, YBEY
Column: 41698_2025_1236_MOESM1_ESM.pdf-703-ENSG00000167914

Genes (6): PPA2, RIBC2, RPS5, S100B, SPATC1L, ZNF584
Column: 41698_2025_1236_MOESM1_ESM.pdf-704-ENSG00000124126

Genes (12): ARHGEF19, ARPC5, CDC42, CTSS, DARS1, DRAM2, FHL3, KCNA3, NCF2, SLC25A26, STIMATE, TMEM87B
Column: 41698_2025_1236_MOESM1_ESM.pdf-705-Gene

Genes (7): ANXA6, CENPW, EXOC3, PARP14, PPA2, SLC25A26, ZFAND2A
Column: 41698_2025_1236_MOESM1_ESM.pdf-706-SLC25A26

Genes (6): FADS1, FADS2, METTL27, NDUFA12, TMEM258, TRIM4
Column: 41698_2025_1236_MOESM1_ESM.pdf-707-ELMO1

Genes (5): ARL6IP4, CAMKK2, DCTN5, MPHOSPH9, NDUFA12
Column: 41698_2025_1236_MOESM1_ESM.pdf-708-NDUFA12

Genes (8): CAPN12, DCTN5, GSDMA, ITPA, ORMDL3, RPL28, RPS5, ZNF584
Column: 41698_2025_1236_MOESM1_ESM.pdf-709-DCTN5

Genes (8): PREX1, PRMT2, RIBC2, S100B, SMC1B, SPATC1L, STMN3, YBEY
Column: 41698_2025_1236_MOESM1_ESM.pdf-710-SDC4

Genes (8): ARPC5, CAMKK2, DRAM2, NCF2, NDUFA12, TMEM87B, TRIM4, ZFAND2A
Column: 41698_2025_1236_MOESM1_ESM.pdf-718-probeID

Genes (6): ARHGEF19, CTSS, DCTN5, EXOC3, METTL27, STIMATE
Column: 41698_2025_1236_MOESM1_ESM.pdf-719-ENSG00000236935

Genes (9): ANXA6, CENPW, DARS1, ITPA, KCNA3, LOC124902694, ORMDL3, PARP14, RPL28
Column: 41698_2025_1236_MOESM1_ESM.pdf-720-ENSG00000124145

Genes (24): ANXA6, ARHGEF19, ARPC5, CAMKK2, CENPW, CTSS, DARS1, DCTN5, DRAM2, EXOC3, ITPA, KCNA3, LOC124902694, METTL27, NCF2, NDUFA12, ORMDL3, PARP14, RPL28, SDC4, STIMATE, TMEM87B, TRIM4, ZFAND2A
Column: 41698_2025_1236_MOESM1_ESM.pdf-730-exposure

Genes (10): CENPW, CTSS, EXOC3, METTL27, NCF2, ORMDL3, RPL28, SDC4, TRIM4, ZFAND2A
Column: 41698_2025_1236_MOESM1_ESM.pdf-734-probeID; 41698_2025_1236_MOESM1_ESM.pdf-738-probeID; 41698_2025_1236_MOESM1_ESM.pdf-738-Gene

Genes (6): ANXA6, CENPW, DRAM2, NCF2, STIMATE, TMEM87B
Column: 41698_2025_1236_MOESM1_ESM.pdf-735-Gene

Genes (36): ACTB, CCR7, CD55, CHMP1B, CLIC1, CTSH, CXCR6, FAM177A1, FAU, GAPDH, GZMA, H3-3B, H4C3, HSPA1B, LGALS3, NACA, PABPC1, RPL10, RPL18, RPL21, RPL22, RPL24, RPL29, RPL36, RPL37, RPL39, RPL41, RPL7A, RPS18, RPS21, RPS27, RPS4X, RPS6, S100A11, SARAF, TMSB4X
Column: 41698_2025_1236_MOESM1_ESM.pdf-744-SLC2A3

Genes (34): ACTN1, AREG, BATF, CD2, CD52, CD74, CD82, CKLF, CTSC, ENTPD1, EZR, GTF2B, HLA-B, IL32, MARCKSL1, MYL12A, MYL6, NPM1, PRDM1, PSMB9, RBM38, RGS1, RPL10A, RPL26, RPL38, RPS15, RPS5, SELENOK, SMDT1, TNFRSF18, TUBB4B, VIM, VPS37B, WDR74
Column: 41698_2025_1236_MOESM1_ESM.pdf-745-RGCC

Genes (36): ANXA2, CARD16, CCL20, CCL5, CD58, CFL1, CXCR4, CYBA, DNPH1, DUSP4, EEF2, EMP3, GALM, GBP5, GZMB, HLA-C, HLA-DRB1, HSPA6, JUN, LSP1, MYL12B, NIBAN1, PHLDA1, PNRC1, PSME1, PSME2, RBPJ, RPL13, RPL6, RPL8, RPLP2, RPS24, RPS9, SC5D, TXNIP, ZFP36
Column: 41698_2025_1236_MOESM1_ESM.pdf-746-CCR6

Genes (35): ACTN4, ANXA5, ARL6IP5, ATF3, C12orf75, CACYBP, CASP1, EIF1, ERN1, FCMR, FOXP3, FUS, GNA15, GPR171, HLA-DPA1, KLF3, LBH, LCP1, LGALS1, NKG7, NR4A3, PAXX, PPP1R18, PSMB8, RACK1, RORA, RPL23A, RPL4, RPL7, RPS29, RPS7, SELPLG, SH2D2A, TXN, ZFP36L2
Column: 41698_2025_1236_MOESM1_ESM.pdf-747-CEBPD

Genes (36): ABI3, ADAM19, APOBEC3G, ARPC3, CD63, CISD3, CORO1A, CST7, DNAJB4, EFHD2, EIF3E, EIF4A3, GPR18, HLA-A, HSPB1, ID2, KLF6, LEF1, LY6E, LYPD3, MT-ND3, NOP53, OSTF1, PASK, PFDN5, PHPT1, PPP1CA, RPS16, RPS2, S100A10, SDCBP, TCF7, TNFRSF4, TNFSF13B, TOMM7, YWHAH
Column: 41698_2025_1236_MOESM1_ESM.pdf-748-RPL31

Genes (35): ALG13, BACH2, BHLHE40, BRD2, BST2, CAPN2, CAPZB, CD3D, CFLAR, CREM, CXCR5, DUSP2, EVL, FKBP11, FLNA, GYG1, HNRNPA1, LCP2, MCUB, NCF4, NICOL1, OXNAD1, PMAIP1, PTP4A1, PYCARD, RAC2, RHOA, RNASET2, RPL18A, RPL28, RPL36A, SCML1, TANK, TNFRSF25, UBE2L6
Column: 41698_2025_1236_MOESM1_ESM.pdf-749-TYMP

Genes (36): ALOX5AP, ANKRD28, ARG2, ATP2B4, BTF3, CALHM2, CALM2, CAP1, CCL4, CCND3, CD96, CD99, CMTM8, CSRNP1, H2AZ1, HLA-DRB5, IFI27L2, KLRB1, MYO1G, PERP, PLP2, PPDPF, PRF1, PSMB10, REEP5, RNF138, RNF139, RUNX2, SASH3, SFPQ, SLAMF1, TNFSF10, TPI1, TTC39C, TUBA4A, UCP2
Column: 41698_2025_1236_MOESM1_ESM.pdf-750-ARPC2

Genes (35): ARID5A, BCL2L1, BTG2, COMMD6, DRAP1, ENO1, GSDMD, HLA-DPB1, HNRNPA0, ITGAE, KDM6B, MIEN1, MT-ND4L, MYO1F, NDFIP1, NFE2L2, PER1, PKM, PPIB, RGS19, RPL37A, RPS3A, RPSA, SAP18, SERF2, SIT1, SLA, SRGN, STN1, TBCB, TIMP1, TNIP1, TSHZ2, VCF1, ZFAND2A
Column: 41698_2025_1236_MOESM1_ESM.pdf-751-RHOC

Genes (35): ACP5, AHSA1, AIF1, ANXA6, ARRDC2, BACC1, BCAS2, CCDC167, DUSP1, GPCPD1, GPR183, GYPC, HLA-DRA, HPGD, IL12RB1, IQGAP1, ISG20L2, JAML, LDHB, MAST4, ODF2L, PLEKHF1, PPP1R15A, PRELID1, PTGER4, RPL27, RPL27A, SF1, SLFN12L, SPINT2, SRI, SYAP1, TAP1, TPT1, UBA52
Column: 41698_2025_1236_MOESM1_ESM.pdf-752-NAF1

Genes (35): AHNAK, APBA2, ATP6V0C, CD40LG, CHMP2A, CLEC2B, COX8A, CTLA4, DOK2, FURIN, GIMAP4, HOXB2, IL18R1, IL6ST, INSIG1, ITM2B, LPXN, NFKBIZ, PARK7, PGAM1, PRMT9, RNF167, RPL15, SIRPG, SP140, STAT1, STIP1, SYTL2, TIFA, TLN1, TRADD, UBE2B, VAMP8, ZBTB10, ZYX
Column: 41698_2025_1236_MOESM1_ESM.pdf-753-GBP2

Genes (35): ACTR3, APOBEC3C, BNIP3, BTG1, CALCOCO2, CCDC107, COPE, COX5A, CSTB, DNAJB9, FERMT3, GABARAPL1, GLIPR2, GNG5, HNRNPLL, HOPX, IL2RA, ITGB1, MAP4, NEDD9, NFATC1, NFKBIA, PRDX3, PSMB3, PTPN7, RASGEF1B, RNF213, SELL, SESN3, SH3YL1, STING1, SUMO2, TRAF3IP3, TRAPPC1, USP36
Column: 41698_2025_1236_MOESM1_ESM.pdf-754-AHR

Genes (34): ARMH1, CEMIP2, COX6A1, DNAJA1, EIF4B, EMB, ETV3, FAS, GBP1, GNG2, HMGB1, ILK, ISCA1, LITAF, MDFIC, MGAT1, MT-ND1, NOP10, NUDT5, OPTN, PIM1, PTMA, RNF125, RPS10, RSL1D1, SLC25A3, SRSF2, SYNGR2, TALDO1, TMEM167A, TRAF1, TRIM69, WDR83OS, ZNRF1
Column: 41698_2025_1236_MOESM1_ESM.pdf-755-CISH

Genes (35): ANAPC11, ARHGAP18, ATP5MC3, BIRC3, BRK1, COMMD8, COX7C, DUSP10, EEF1D, EID1, EIF3H, EIF3L, ELL2, ELOB, GBP4, LEPROTL1, MRPL18, MRPL34, NDFIP2, NINJ1, PABPC4, PIN1, PTPN4, RALGAPA1, RETREG1, RHOF, RPS6KA1, SERTAD1, SLC75A1, SMIM29, SOCS3, TAGAP, TMOD3, TNFAIP3, TPM3
Column: 41698_2025_1236_MOESM1_ESM.pdf-756-CAST

Genes (36): ANKRD10, ANXA1, ATOX1, BAX, BTG3, CASP8, CENPM, CERK, CMTM6, CSK, CYTIP, DCPS, FKBP1A, FLT3LG, GABARAP, GCHFR, GNAI2, GNB2, H2AX, HMOX2, IDH2, IDI1, LCK, LDLRAD4, LDLRAP1, MIDN, NCOR2, NOSIP, PDIA6, PSMB2, PSMB6, RPL23, SHFL, TMEM50A, TUBB2A, UXT
Column: 41698_2025_1236_MOESM1_ESM.pdf-757-YWHAB

Genes (36): ARPC5, ARRB2, CDKN1B, CHST12, CIB1, FAAH2, FBXO34, FOSB, GATA3, GET3, GIMAP7, HSP90AA1, IAH1, IER5, IFI35, MIS18BP1, MPLKIP, MSN, NDUFA6, NDUFB3, NSMCE3, PMVK, POLR2E, POLR2G, PSMA6, RPL35, RPS27L, RSU1, SESN2, SKA2, SPN, SURF4, TGIF1, TSPO, VPS25, ZNHIT1
Column: 41698_2025_1236_MOESM1_ESM.pdf-758-MAPKAPK3

Genes (36): ABLIM1, ACAP1, ADA, ANP32E, APOL6, ASB2, BAG3, CAPN1, CNOT6L, CRY1, CYBC1, DIAPH1, DPM2, FBXW5, GSTO1, IFI6, ITGB7, LAG3, MBNL2, METTL23, MRPS34, PLAC8, PPP1R10, PRDX5, PTPN13, RASGRP1, RNF181, SKAP1, SPPL2A, SRSF4, SSBP4, ST13, UAP1, UBL5, UNC119, WDR1
Column: 41698_2025_1236_MOESM1_ESM.pdf-759-NUCB2

Genes (36): ACAA2, AKIRIN2, AMD1, AP2S1, ATP5MF, BSG, C21orf91, CHD1, CORO1B, CRIP1, CTSB, FAM50A, FDPS, FTH1, GADD45G, GLRX, GLUD1, HTATIP2, ID3, IL2RG, LTB, POLD4, PREX1, PRR13, RPL36AL, SLA2, SNU13, SP100, SSNA1, TBC1D10C, TIPARP, TMSB10, TNF, TSPYL2, UPP1, ZNF10
Column: 41698_2025_1236_MOESM1_ESM.pdf-760-DYNLRB1

Genes (36): ARF5, ARPC1B, ARPC5L, BMAL1, CALM3, CCR4, CD3G, CIAO2A, COX4I1, CTSA, CYB5B, FOXP1, GSTK1, H1-10, IL2RB, ITGA4, ITPRIP, JOSD2, LAMTOR2, MACF1, NANS, NDUFB2, NDUFB7, ODC1, ORMDL2, PHLDB3, PSMA7, PYHIN1, RUNX3, SCAND1, SPOCK2, STAM, SYNE2, TAF4B, TOR1A, YARS1
Column: 41698_2025_1236_MOESM1_ESM.pdf-761-PSMA5

Genes (34): ACTR2, ALKBH7, CMTM3, COMMD4, COMTD1, COTL1, DCXR, DNAJC1, DUSP23, FBL, GSTP1, HSPA4, IL10RA, MRPL28, MT-CYB, NAA38, NDUFB10, NR4A1, OSER1, P2RY8, PA2G4, PAG1, PLAAT4, POLR2A, PPP4C, RAB27A, RPS11, RSL24D1, S1PR4, SHKBP1, TAGLN2, TMEM243, TRAF3, UQCR11
Column: 41698_2025_1236_MOESM1_ESM.pdf-762-FYB1

Genes (36): ADGRE5, BAD, CENPX, COX17, CYB5R3, DAD1, EIF3F, ELK3, FIBP, GDE1, GIMAP6, HEXIM1, HNRNPA3, IRF2, ITM2C, LMO4, LSM10, LYST, MAT2A, MOB3A, MOSPD3, MRPL41, NABP2, NINJ2, OCIAD2, OXLD1, PITHD1, PSTPIP1, SEMA4D, SF3B5, SRP14, TAPBP, THEMIS, TRIB2, TRIM22, ZNF267
Column: 41698_2025_1236_MOESM1_ESM.pdf-763-TWF2

Genes (35): AP3M2, BANF1, BTN3A2, CD69, CHST11, CLDND1, COPZ1, DDX39A, DEK, ETHE1, FAM53C, HBP1, HSPA5, IFITM1, LPIN2, MINDY2, MYD88, PSMA4, PSMC4, PSMD1, RAC1, RALBP1, RASGRP2, SH3GLB1, SLFN5, SNX17, SSH2, SYPL1, TFPT, TPGS2, TSC22D4, TUBA1A, UQCR10, VPS28, YIPF3
Column: 41698_2025_1236_MOESM1_ESM.pdf-764-EML2

Genes (36): ACTR1A, ARL4D, ARPP19, BEX2, BUB3, CAT, CBLB, CDK6, COA3, CYC1, DCTN2, ELOVL1, EMD, HNRNPA2B1, HSD17B10, KDM5B, MAP4K1, PNKD, PNPLA8, PSMD8, RAB1B, RABAC1, RBX1, SATB1, SEC61B, SERPINB1, SLC4A7, SMAP1, SRA1, STAT3, TMEM160, TMIGD2, TSEN54, YIF1B, ZCRB1, ZFAND5
Column: 41698_2025_1236_MOESM1_ESM.pdf-765-YPEL3

Genes (35): ADH5, ATP5F1D, ATP6V0B, ATP6V0E1, CD48, CDC14A, DBI, DEF6, DNAJB1, GFUS, GIT2, KIF5B, KRTCAP2, MAFF, MVP, NDUFA8, NDUFS8, OST4, OTUB1, PCBP2, PDZD11, PNKP, PPP5C, PSMB1, RBBP4, RIC3, SAMSN1, SNX20, SRRM2, TCIRG1, TIMM8B, TSPAN14, TUBB, UBA3, ZBTB1
Column: 41698_2025_1236_MOESM1_ESM.pdf-766-IFRD1

Genes (36): ANP32B, AP2M1, ATP1B3, ATP6V1F, CD53, CDC42, CKS2, ECHS1, FAM107B, FKBP3, H2AZ2, HCLS1, LMAN2, MAD2L2, MAP3K4, MRPL36, MRPS14, NUCLEOLIN, PHTF2, PUF60, RAB5IF, RAB8A, RANBP1, RESF1, RLF, RSBN1L, SELENOH, SH3BP1, SH3KBP1, SLC25A11, SNRPC, ST8SIA4, TADA3, TIMMDC1, TMBIM1, TPM4
Column: 41698_2025_1236_MOESM1_ESM.pdf-767-CD27

Genes (35): ADAM10, ARFRP1, ATXN1, BCL7C, CASP4, CHMP5, CMC1, COXFA4, DBNL, EPSTI1, ESYT1, GPR65, GUK1, HNRNPL, IER2, ITGB1BP1, KPNA2, KRT10, MEA1, NEDD8, PPID, PPP1R7, PSMC2, RANBP2, RAP1B, SCAMP2, SLC7A5, SNAPIN, SNRPA1, SSR4, STK17B, SYTL1, TMEM106C, UBE2L3, UQCRQ
Column: 41698_2025_1236_MOESM1_ESM.pdf-768-ATP5PB

Genes (36): ACADVL, ARHGEF6, CDC123, CHMP1A, CHORDC1, COX20, CPD, DDB2, FKBP2, GPR174, HINT2, HMGB2, LAMTOR4, LYPLA2, MCRS1, MDH2, MITD1, MRPL51, MRPS16, MYH9, NDUFA3, PEF1, PHB1, PNISR, PSMC3, RBCK1, SCNM1, SEC11A, SERP1, SERPINB9, SNRPD3, STOM, TACC1, TMEM14A, TRABD, VMP1
Column: 41698_2025_1236_MOESM1_ESM.pdf-769-RALY

Genes (36): ARHGDIA, CCDC124, COX14, COX5B, DDX3X, DYNLT1, ECH1, EIF6, ERO1B, FMNL1, GPR108, HIKESHI, HNRNPAB, LAIR1, MCRIP1, MRPS12, MZT2B, NDUFAB1, NECAP2, NEU1, PARP8, PTPN22, RCSD1, REEP3, RNF166, SELENOW, SMC4, SMS, SRP19, SSR2, STK24, TMEM156, TOB1, TSLIG1, USF2, XBP1
Column: 41698_2025_1236_MOESM1_ESM.pdf-770-MICAL1

Genes (36): ARRDC1, ATF7IP2, B3GAT3, CCDC88C, CDV3, COPS6, CYB561D2, DCTN6, DR1, ENSA, GABARAPL2, GNL3, MIF4GD, MIIP, MPRIP, MPV17, MRPS18B, MT2A, MTDH, NAA50, NCKAP1L, NEK7, NUDT22, NUTF2, OAT, PLGRKT, PSMA1, PSMB7, RASSF5, RER1, RNF168, RRP7A, SHISA5, STAT4, STX8, SUPT3H
Column: 41698_2025_1236_MOESM1_ESM.pdf-771-TMEM35B

Genes (35): AKR1A1, AQP3, ATF6B, ATP5F1C, BRAF, CCND2, CD247, CD2BP2, CLPP, CPNE3, CUEDC2, FKBP4, GGCT, GLO1, GPS1, GUSB, LIMA1, LMF2, MTCH2, NFKB1, PCED1B, PDCD10, PPM1G, PSMD4, RASA3, RNASEK, ROCK1, SAMD9, SELENOT, SUMO3, TAF7, UQCRC1, VPS13C, YWHAQ, ZBTB38
Column: 41698_2025_1236_MOESM1_ESM.pdf-772-GTF3C6

Genes (36): ACTG1, ADAR, ARHGAP25, C12orf57, CDC42EP3, DCTN3, FKBP8, FXYD5, GRAP2, HEBP2, HPS1, MIF, MT-ND4, MYO9B, NDUFS6, NMRK1, PAFAH1B3, PDCD4, PDE4B, POLR2I, PPP1R12A, PTPN6, PTTG1, RAD21, RTN3, SEC11C, SKIL, SNRPD2, SNX5, STOML2, TBL1XR1, TMEM59, TOPORS, UBASH3A, UBXN4, YAF2
Column: 41698_2025_1236_MOESM1_ESM.pdf-773-ELOF1

Genes (36): AKR7A2, BAZ1B, CAB39, COPS9, DHRS4, EIF2S3, FAM111A, GRSF1, GSPT1, HDLBP, HSBP1, MAGED2, MAML2, MCTS1, MEI1, METTL5, NAA60, NDUFS7, NEMF, NFAT5, PGK1, PITPNC1, PPIF, PSMD13, PTP4A2, REXO2, SET, SLTM, SMIM3, SNRNP70, SPSB3, TCTN3, TMCO1, TMEM179B, TXNL4A, VMA21
Column: 41698_2025_1236_MOESM1_ESM.pdf-774-SDF2L1

Genes (35): AP1M1, ATM, ATP5MK, CBX3, CHCHD5, CIRBP, CTCF, HELZ, HOOK2, IFI16, MACROH2A1, MRPL57, NAXE, NFATC2, NUDT21, OS9, PBXIP1, PPP1CB, PSMD7, PSME3IP1, RAB8B, RASAL3, RNF187, RPL17, S1PR1, SEC14L1, SPCS3, STIM2, TNIK, TSPYL1, UBE2J2, UQCC2, WASHC1, YIF1A, ZDHHC24
Column: 41698_2025_1236_MOESM1_ESM.pdf-775-FDFT1

Genes (36): ACSL5, AK2, ANAPC16, ANXA7, ARF4, ARF6, BOLA3, CCDC90B, CITED2, COX7A2, CSRP1, DERL1, DMAC1, EEIG1, ETFA, GOLGA8B, IRF2BP2, LSM2, MBNL1, MGAT4A, MGST3, MPG, MSL3, NELL2, ORAI1, PAK2, PDAP1, PFDN6, PLIN2, PTPN18, RPS19BP1, SIGMAR1, SP110, SRSF9, TOMM20, VAMP5
Column: 41698_2025_1236_MOESM1_ESM.pdf-776-CLTB

Genes (35): BLOC1S1, CD320, CD7, CIAO1, CNDP2, DDX21, DDX5, DNM2, E2F4, ELF1, GSS, HNRNPD, HTATSF1, IK, MAL, MRPL22, NBN, NT5C, NUCB1, PIGC, PIN4, PRMT1, PSMC5, RELB, RPS6KA3, SDF4, SLAMF6, SPAG7, SRP9, SUGT1, SUPT4H1, TCF25, TMEM123, TMEM258, YDJC
Column: 41698_2025_1236_MOESM1_ESM.pdf-777-PPCS

Genes (36): ADRM1, ARHGAP9, ARID5B, ATP5PF, AUP1, CCNI, CELF2, CHCHD1, COPS5, DENND4A, GGNBP2, GRAMD1A, GTF3A, HMGN4, IRF3, KANSL1, LPP, MTF2, MYDGF, OVCA2, PHF11, PLEKHJ1, PRDX1, RPN2, RSRC2, RTCB, SAR1B, SLC25A39, TAF12, TNIP2, USP11, VPS72, ZC3H13, ZC3HAV1, ZDHHC12, ZNF22
Column: 41698_2025_1236_MOESM1_ESM.pdf-778-NCOR1

Genes (36): AAK1, APRT, ARSA, ATP5F1B, AZI2, CCNT1, CCT6A, CMC2, DCUN1D5, ETS1, FARSA, GRPEL1, IL6R, KXD1, LAMTOR5, MAN1A2, MRPL1, MRPL14, MRPL16, NME3, OGDH, P4HB, PYM1, RGS14, SCAMP3, SEC62, SHMT2, SRPK1, SYTL3, TBC1D10A, TC2N, TGFB1, TP53I13, TXNDC12, UBE2I, XRCC5
Column: 41698_2025_1236_MOESM1_ESM.pdf-779-TPP1

Genes (36): APBB1IP, APMAP, BEX4, C15orf61, CCNDBP1, COA6, COQ4, COX6B1, DDA1, DNAJC15, EIF3A, EML3, FYTTD1, GLA, GNB1, H2AC25, JTB, LGALS8, LSR, MDH1, MLX, MRPL37, MT-ND6, NDUFS3, NUDC, RECQL, SENP7, SLC25A6, STK25, SUPT20H, TAPBPL, TIMM17B, TMEM141, TOR3A, WIPF1, YIPF4
Column: 41698_2025_1236_MOESM1_ESM.pdf-780-RAB10

Genes (35): ARHGAP30, ATP6V1E1, CAPZA2, CARHSP1, CCDC12, CCT5, COA4, DCAF7, DCTD, EIF3K, ERCC1, GMFG, HNRNPR, IL7R, LAPTM5, MAP2K2, MAT2B, MRPS11, POLR1F, POLR2J, POLR2K, POP4, PSMD14, PSMF1, RAB11B, RPS19, SDHB, SLC66A3, SMC3, TAF10, TMBIM6, TMEM43, UGP2, VDAC1, ZNF524
Column: 41698_2025_1236_MOESM1_ESM.pdf-781-STAMBP

Genes (34): ACAA1, ANP32A, C14orf119, CAPRIN1, CCSER2, CDKN1A, CFAP97, CTDSP1, EOLA1, ETFB, EXOSC1, FIS1, HPRT1, IL16, IL4R, IRS2, ITPA, KRCC1, LYPLA1, NIT2, NMRAL1, PDHB, PFDN2, RGL4, SIRT7, SKP1, SREK1, STMP1, THEM4, TM9SF2, TMEM147, TMX1, UBR2, YY1AP1
Column: 41698_2025_1236_MOESM1_ESM.pdf-782-HK1

Genes (35): ARFGAP3, CCM2, CDK4, COA5, EIF2S2, EMC6, ERP44, FTSJ1, GFER, GTF2A2, GTF2H5, HM13, HSP90B1, INO80E, ITK, LMAN1, MPC2, MRPS31, MYADM, NABP1, NSA2, PAFAH1B1, RNMT, RPS20, SEC13, SF3B4, SSR3, STX10, SUSD3, TESPA1, TMEM109, URM1, USP48, WASHC3, ZNRD2
Column: 41698_2025_1236_MOESM1_ESM.pdf-783-MAPKAPK5-AS1

Genes (33): ACAP2, AMZ2, AP1G2, ARHGDIB, ATP5F1E, BCL11B, CHMP4B, CYCS, DNAJB6, FGFR1OP2, FNBP1, GDI1, GLRX3, GRHPR, GTF2I, KANSL2, LARP7, NCBP2AS2, NXF1, PARVG, PPP2R3C, PPP3CC, PYURF, RBM42, RPA2, RTCA, SAT1, SMNDC1, SNRNP40, TDG, TES, TMEM126B, U2AF2
Column: 41698_2025_1236_MOESM1_ESM.pdf-784-REX1BD

Genes (36): ACAT2, AP2B1, ATG5, ATP8A1, B4GALT3, CD3E, DEDD2, DOCK10, HEXB, IFT25, MAPK1, MPC1, MRPL43, MRPS18C, NARS1, NDUFAF3, NME4, NUDCD2, PARP1, PDE4D, PDLIM2, PIH1D1, PPP6R1, RBBP7, RBMX, RFTN1, SEM1, SNW1, SRP72, TCEA1, TMED5, TNFSF8, TXNDC15, UBE2D1, VASP, ZRANB2
Column: 41698_2025_1236_MOESM1_ESM.pdf-785-CCT4

Genes (36): BCAP31, C1D, CBR1, CCDC69, CDC5L, CHTF8, CHURC1, CLTC, CNTRL, DENR, FBXO32, HCFC1R1, HSD17B11, KDELR2, LAMTOR1, MESD, MRPL27, MRPS15, MRPS5, OGA, PABPN1, PDCD5, PML, SCP2, SETD2, SHARPIN, SLC38A2, SMIM10L1, SQSTM1, STK10, SUB1, TEX264, THYN1, TMED9, TRIM8, VPS29
Column: 41698_2025_1236_MOESM1_ESM.pdf-786-ISG15

Genes (35): ABHD17A, ATG12, ATP6AP1, AURKAIP1, AZIN1, BCL2, CANX, CD8A, EIF2AK1, EMC4, ETNK1, FLI1, GADD45GIP1, HPCAL1, IMPDH2, INPP5D, ITGB2, MGAT5, MRPL10, NCBP3, NDUFA1, NDUFA12, NUCKS1, NUDT1, PELI1, PPIE, PSMG2, RAB11FIP1, RNF7, SLC25A5, TENT2, TIAL1, UBA1, UPF3B, WSB1
Column: 41698_2025_1236_MOESM1_ESM.pdf-787-CD28

Genes (35): AIP, ANAPC15, ANXA11, CFAP36, DDIT4, DNTTIP2, EIF5, FOSL2, GNPDA1, GPI, IDH3B, ISCU, KLF2, MCL1, METTL26, MRPS10, NCF1, PCSK7, PRPF40A, PSMD11, PTPN1, RHOT2, RTF1, SBDS, SLAIN2, SMCHD1, SMIM12, SNX1, SREK1IP1, STARD7, SYNRG, TMEM230, TSEN15, UBE2V2, WDR45
Column: 41698_2025_1236_MOESM1_ESM.pdf-788-MAP2K3

Genes (34): AKIRIN1, ARL6IP6, BCL3, CDC37, COMMD2, DHRS7, DPY30, EDF1, EIF1AX, ENOPH1, EPOR, HP1BP3, IMMT, LMNA, MAP7D1, MRPL52, NDUFB4, PFDN1, PPM1B, PPT1, PWP1, RABL6, RANGRF, RBL2, RIC8A, SDHA, SKIC8, TGOLN2, TIMM17A, TMEM208, TRIM38, TRIP12, YME1L1, ZAP70
Column: 41698_2025_1236_MOESM1_ESM.pdf-789-LRBA

Genes (36): ACTR1B, ADD1, AIMP1, ASCC3, BIN2, COPB2, COX7B, DGUOK, DYNC1H1, EIF2B1, EMC7, ETF1, IFITM2, JAGN1, KPNB1, LSM8, MICOS13, MOB1A, MRPL42, MRPL47, MTIF3, NAAA, NDUFV1, PANK2, POLR2H, PPP1R11, RO60, SNAP23, SNRPB, TAX1BP1, TMEM87A, TSPAN5, UBC, UPF3A, WAS, ZCCHC17
Column: 41698_2025_1236_MOESM1_ESM.pdf-790-ATP1A1

Genes (36): ADPGK, AGGF1, CDK5RAP3, CDKN2AIP, CGGBP1, CIAO2B, CNIH1, COMMD1, CRELD2, CTBS, DGCR6L, EIF4E2, GTF2E2, HACD4, INPP4B, ITGAL, LASP1, NUDT16L1, PIGT, PLK2, POLR3GL, PPP4R2, PSMD9, PTBP3, RPA1, SIGIRR, SMARCE1, SP140L, SUCLG1, TIGIT, TOR1AIP1, TOX2, TRNAU1AP, TXN2, VPS36, XRN1
Column: 41698_2025_1236_MOESM1_ESM.pdf-791-RNF126

Genes (35): ADD3, AP3D1, BDP1, BIRC6, COMT, CYLD, DHX29, DLST, DPM3, DUSP5, EPRS1, FUBP1, GIMAP5, H1-2, HAGH, HUWE1, ILKAP, INPP4A, LRPAP1, MBP, MMP24OS, NRDC, OGT, ORMDL3, P2RY10, PBDC1, PCID2, PRRC2A, PSMD12, RBM17, SLC7A6, SMARCB1, SNX9, SPCS1, UBE2K
Column: 41698_2025_1236_MOESM1_ESM.pdf-792-DOCK2

Genes (36): AHI1, ARL16, ARL2BP, ATP2A3, CD83, CEBPZOS, CHD4, CNN2, ERP29, FOXO1, GNAI3, HMG20B, KDM5A, KLF13, MAN2B1, PCMT1, PFKL, PLCG1, POMP, RBKS, RHBDD2, ROMO1, SERTAD2, SLC25A1, SMARCC2, SMIM19, SNF8, STUB1, SVBP, TASOR, TMEM126A, TMPO, TPGS1, TRAPPC3, TSG101, UTP18
Column: 41698_2025_1236_MOESM1_ESM.pdf-793-LPIN1

Genes (35): BCL7B, C1QBP, CD4, CD84, CDC42SE2, CYRIB, DECR1, DUT, FBXO7, HCST, KDELR1, LRRFIP1, MALSU1, MARK3, METTL17, MRFAP1, MX1, MZT1, NSD3, ORMDL1, PLD3, PPP1R16B, PRPF31, PSMC1, PTPRA, RGS10, RNH1, RRAGA, SF3B1, SH3BGRL, STX5, SUMO1, TIPRL, ZMAT2, ZNF207
Column: 41698_2025_1236_MOESM1_ESM.pdf-794-TBRG1

Genes (36): AAMP, AKAP13, ARHGAP4, ASCC2, ATRAID, ATRX, C6orf89, DPF2, FOXN2, GIMAP2, GMDS, HMGN2, KLHL28, LSM1, MED15, MLEC, MRPL24, NAP1L4, NAPA, NDUFS2, NIPSNAP1, PIK3R1, PLEC, POLDIP2, RPP21, RTN4, SLC25A38, SRM, TAOK3, TIMCC, TOP1, TOX4, UHMK1, VPS51, ZFAND2B, ZFC3H1
Column: 41698_2025_1236_MOESM1_ESM.pdf-795-CLK3

Genes (36): ABRACL, ALG5, APEH, ASF1A, ATG3, BCL2L11, CD226, DLD, DNAJC7, EIF3G, FAM32A, GON4L, GPRIN3, HSPA9, IRAK4, IRF7, MRPL11, MRPL13, PAPOLA, PRKAR1A, PTRHD1, RALA, RASSF1, RHOG, RNF4, SCYL1, SDAD1, SF3B2, SPCS2, SSRP1, THRAP3, TIA1, TSTD1, UFD1, VPS13A, YY1
Column: 41698_2025_1236_MOESM1_ESM.pdf-796-ATP5MC1

Genes (35): ARF1, CCT7, CYFIP2, DDX18, DNAJC3, FBXO21, GOPC, HDAC3, IRAG2, LRRFIP2, LYSMD2, MRFAP1L1, MZT2A, NADSYN1, NDE1, NDUFA10, NDUFA2, PEPD, PHIP, PPIL4, PPP2R5E, PSMA3, PTPMT1, RAB14, RHOH, RNASEH2C, SF3B3, SNRPN, SZRD1, TCP1, TMEM14C, TMEM219, TMEM70, UFC1, ZFAND3
Column: 41698_2025_1236_MOESM1_ESM.pdf-797-APBB1

Genes (36): ALDH9A1, CHCHD3, DYNC1LI1, EIF3M, FAM204A, FLOT1, GLCCI1, GLRX5, GPATCH8, HDAC1, HNRNPH3, LUC7L3, LYRM2, MRPL32, MRPL33, MRPL9, NOP56, PAF1, PDIA3, PDS5A, PLK3, PPIA, PRPF19, RAB5C, REL, RNASEH2B, RUNX1, SAMHD1, SDHC, SELENOS, TOMM5, TRIM44, TSSC4, UBR5, YTHDC1, ZMYM5
Column: 41698_2025_1236_MOESM1_ESM.pdf-798-ZC3H12D

Genes (36): ANKRD37, ARL5A, ARMC8, BUD31, C1orf162, CAMLG, CLIP1, CNPPD1, DHX36, EBP, EEF1G, EIF5B, GMPR2, HIVEP2, INPP5K, IP6K2, JAK3, KIF22, NSFL1C, PDCD6, PHACTR2, PPP2R1A, PRKAR2A, RAD23B, RNF220, RTF2, SAP30BP, SEC22C, STK16, SUCLG2, SYNCRIP, TMEM14B, UBLCP1, WDR82, ZNF292, ZNF638
Column: 41698_2025_1236_MOESM1_ESM.pdf-799-EFCAB14

Genes (36): AATF, ARHGEF1, ARLN, ATP5MJ, CDC42SE1, CFAP298, COX16, CTNNB1, DNPEP, EHMT1, EIF4E, GDI2, H2AJ, HADHB, IKZF3, IRF1, MAN2A1, MED29, MFF, NAA20, NDUFB5, NUBP2, PHF20, PHF5A, RAB2A, RIF1, RPA3, SAMM50, SEC61G, SMC1A, STARD3, TMX4, TRIM27, TRIP11, TRMT10C, TSC22D3
Column: 41698_2025_1236_MOESM1_ESM.pdf-800-TUBA1C

Genes (36): ABHD5, ALDOA, ANKLE2, ATXN10, C15orf40, CCDC25, CCDC28A, CDIPT, CLPTM1, DAZAP2, EIF3I, EIF4A2, EPB41, ICAM3, JMY, KDM2A, LYAR, MTHFS, MTLN, NAMPT, NELFE, NFKB2, PEX16, PHC3, PSMB4, REST, RNF10, RNF115, RPS4Y1, SEC61A1, SND1, THOC7, TNFRSF14, TUSC2, TXNL1, UVRAG
Column: 41698_2025_1236_MOESM1_ESM.pdf-801-RABGAP1L

Genes (36): ADISSP, ADK, ARL6IP4, C1GALT1, DDX24, DHX30, ELAVL1, ELF2, FLII, GRB2, HNRNPC, ITFG1, KMT2A, LPAR2, MEAF6, MRPL54, NDEL1, NFYC, NPEPPS, NUP210, NUP58, PHAX, PHYKPL, PLPBP, PPIH, PRPF38B, RAB7A, SEPHS2, TAF11, TINF2, TM2D3, TRMT112, UBL7, USP47, VDAC3, ZPR1
Column: 41698_2025_1236_MOESM1_ESM.pdf-802-SNX6

Genes (34): ACP1, ACTR10, ARHGEF7, C22orf39, CAMTA1, CHCHD2, CSKMT, CTSW, DNMT1, DRG2, ELOVL5, ERG28, FBXO9, GNAS, IDH3G, ITSN2, LSM3, LSM4, LY9, MAGEH1, NDUFB6, PPM1M, PSME3, PTGES3, RNPEPL1, RPN1, TERF2IP, TMA7, TMED2, TUBGCP2, USP15, VMA22, VPS26B, VPS35
Column: 41698_2025_1236_MOESM1_ESM.pdf-803-PPA1

Genes (36): AGTRAP, ANAPC5, ARFGAP2, ATIC, CCAR1, CD5, CEP20, DDX27, EIF4H, GPBP1L1, GRK6, HAT1, KIF2A, MALT1, METTL9, MRTFA, NDUFA11, PHF1, PNN, POLR1H, PREB, PTK2B, R3HDM4, RAD23A, RGS2, SETX, SLC35H1, SRPK2, TLE5, TMED4, TMEM9B, TOB2, UBAP1, VBP1, WNK1, ZC3H7A
Column: 41698_2025_1236_MOESM1_ESM.pdf-804-SSR1

Genes (33): ATF7IP, ATP5ME, ATP6AP2, ATP6V0D1, BPTF, CAMK2G, CBX5, CCNH, CFDP1, CHCHD10, CLTA, DYNLT3, EIF3D, EPS15, FIP1L1, FLOT2, HMGN1, KCNAB2, KTN1, LNPEP, NHERF1, NKTR, PNPLA2, SERINC5, SFT2D1, SLU7, SMARCA2, SNRNP200, SNX3, SPTAN1, TMEM183A, TMEM248, ZNFX1
Column: 41698_2025_1236_MOESM1_ESM.pdf-805-CNIH4

Genes (35): AASDHPPT, AKNA, ANKRD44, ASXL2, BECN1, BTF3L4, CHCHD7, CHD3, CLK4, CSNK1D, DDRGK1, DPP7, ERH, HMGN3, HNRNPF, INTS11, LRP10, MRPL40, MTPN, N4BP2L1, NFATC2IP, NHP2, PCMTD1, PSMD3, RAMAC, RPS6KB2, SERINC1, SF3B6, SOD2, SUPT16H, TAF15, TRAPPC6A, UBE2D2, UBE2S, WAPL
Column: 41698_2025_1236_MOESM1_ESM.pdf-806-AC007384_1

Genes (36): AP3B1, ARL4A, B4GALT1, BET1L, BIN1, CARD8, CS, CSNK1A1, DGKA, EIF5A, EMC3, ERLEC1, FAM133B, FBXL5, HDAC2, HERPUD1, HSPE1, KRR1, MIA2, MOB2, MOB4, NDUFA13, PPP2R2A, PRKDC, PRRC2C, PSAP, RHOB, RNF5, SAFB2, SMAD2, SNRPA, TLE4, TMUB1, TTC1, USP1, VCP
Column: 41698_2025_1236_MOESM1_ESM.pdf-807-CCNL2

Genes (35): AK3, ASXL1, BRMS1, CCS, CEBPB, CKAP2, COA1, DCAF11, EIF1B, FDX1, FGD3, GCC2, GSTM1, LAPTM4A, LBR, MRPL4, NBEAL1, PBX4, PSMC6, RIOK3, RPL7L1, RSF1, SLC71A1, SMIM26, SPG21, SPON2, SYF2, TENT5C, TMC6, TMEM170A, TPR, UBE2A, UPF2, WTAP, ZNF217
Column: 41698_2025_1236_MOESM1_ESM.pdf-808-FAM162A

Genes (34): BRWD1, C19orf25, CELF1, CHTOP, CTSS, CWC15, CZIB, DCP2, DDOST, DHPS, ECHDC2, EIF2S1, EIF4EBP2, GINM1, GOLGB1, KMT2C, KRAS, LAP3, MICU2, MRPS7, MTHFD2, N4BP2L2, NDRG3, NFKBIB, PDIA4, SEC63, SMARCA4, SRRM1, STRAP, SURF2, UBE2N, WBP1, ZFR, ZGPAT
Column: 41698_2025_1236_MOESM1_ESM.pdf-809-UBB

Genes (36): ADIPOR1, ARIH2, CCDC186, CCDC59, CCT8, CISD2, CNPY3, CUL1, ERCC5, GADD45B, GRINA, HECTD1, IGBP1, IWS1, JOSD1, KAT6B, KDSR, KLF9, LSM7, M6PR, MIER1, MRPS35, NASP, NGDN, OFD1, PHB2, POLR2F, PPP2CA, PTPN2, SON, ST3GAL1, TAF9, TMF1, UCHL5, ZCCHC7, ZNF831
Column: 41698_2025_1236_MOESM1_ESM.pdf-810-NT5C3A

Genes (36): CCDC32, CCDC85B, CDC73, CNOT1, CPSF6, DDX46, DERL2, ERICH1, EXOSC8, FAM110A, GID8, GPR132, HARS1, IFNGR1, KGD4, LSM6, MAP3K8, MED30, MICOS10, MRPS26, MTCH1, NPC2, NRBF2, OCIAD1, PCNA, PRELID3B, RAB4A, RNF13, SETD5, SLC38A1, SRSF10, TRAPPC2L, USP34, USP4, YPEL2, ZNF428
Column: 41698_2025_1236_MOESM1_ESM.pdf-811-DAZAP1

Genes (35): ACO2, APH1A, CD164, CLEC2D, DEGS1, DNAJA2, DOCK8, GLOD4, HIGD2A, HNRNPK, ISCA2, LARS1, LSM5, MPZL3, NBR1, NDUFB9, NDUFS4, NEK1, NOC2L, NONO, NOP58, PCIF1, PCNP, PSMB5, PTBP1, RABGGTB, SUN2, TMED3, TMEM165, TNFRSF1B, TRIM28, VOPP1, ZC3H12A, ZDHHC6, ZNF593
Column: 41698_2025_1236_MOESM1_ESM.pdf-812-CWC25

Genes (35): A1BG, ARL4C, CDK17, CDS2, CHLSN, DNAJB14, ECHDC1, EPN1, EWSR1, GLG1, GNPTG, HNRNPUL1, HSPH1, KATNBL1, LIME1, MKRN1, MMADHC, MRPS33, MRPS6, NDUFAF8, NR1H2, PDCD6IP, PFDN4, PHF14, PSMD2, SDR39U1, SF3A1, SLC3A2, SLIRP, SMC5, SRRT, TSR2, UBE2G2, UBE3A, ZBED11
Column: 41698_2025_1236_MOESM1_ESM.pdf-813-GOLT1B

Paper: PMC12816669 (part 1 of 6)
